Gene lists read by software from the paper's tables and supplementary files (Rummagene). Names were converted to human gene symbols, whatever the organism studied; row order is not kept.

Genes (8): GAPDH, IFNGR2, IRF1, MAP3K7, PELI1, SLC25A6, TNF, TNFRSF1A
Column: 41598_2024_Article_81681.nxml-Table_1-Gene_primers

Genes (10): GAPDH, IFNGR2, IRF1, MAP3K7, MLKL, PELI1, RIPK3, SLC25A6, TNF, TNFRSF1A
Column: 41598_2024_Article_81681.nxml-Table_2-Gene_primers

Genes (7): IFNGR2, IRF1, MAP3K7, PELI1, SLC25A6, TNF, TNFRSF1A
Column: 41598_2024_Article_81681.nxml-Table_3-Gene_symbol

Paper: PMC11615235
